Paper: PMC12283562
Source: Rummagene, which extracts columns of genes from supplementary tables. Genes are given as human symbols even where the study used another organism, and not in the table's order.

Column: main.nxml-Table_1-E3_ligase
Genes (5): FBXL6, LZTR1, NEDD4, SMURF2, WDR76
